Paper: PMC11655625
Gene lists read by software from the paper's tables and supplementary files (Rummagene). Names were converted to human gene symbols, whatever the organism studied; row order is not kept.

Column: gaae043.nxml-Table_2-Patient_code
Genes (6): C4A, C6, C2, C7, C3, C5

Column: gaae043.nxml-Table_3-Differentially_expressed_genes
Genes (11): EPHA2, CD24, CRYAB, DLX1, PLXND1, CA12, TNFRSF8, TLR1, PCYT2, ST6GALNAC5, NOX4
